Paper: PMC6441033
Gene lists read by software from the paper's tables and supplementary files (Rummagene). Names were converted to human gene symbols, whatever the organism studied; row order is not kept.

Column: 41467_2019_9500_MOESM7_ESM.xlsx-Figure_1d-Unnamed_0
Caption: in this paper are available at the Gene Expression Omnibus with accession numbers GEO: GSE**1**  Source Data
Genes (628): ACADM, ACAT1, ACP1, ACTB, ACTG1, ACTR2, ADA, ADRM1, ADSL, AHCY, AIMP2, AKR1D1, ALDH9A1, ALKBH5, AMY1C, ANAPC5, ANKRD30B, ANP32B, ANXA1, AP2S1, APEX1, ARGLU1, ARHGDIB, ARPC5, ATF4, ATIC, ATP5F1A, ATP5F1B, ATP5F1C, ATP5ME, ATP5MF, ATP5MG, ATP5PB, ATP5PD, ATP5PF, ATP5PO, ATP6V1G1, AURKAIP1, B2M, BOP1, BRD2, BTF3, BUD31, BZW2, C1QBP, CAB39, CALM2, CALM3, CAP1, CARM1, CCDC59, CCND3, CCNI, CCR6, CCT2, CCT3, CCT7, CCT8, CD3D, CD81, CDC20, CDC37, CDC45, CDCA5, CDCA7, CDH2, CDK2AP1, CDK4, CDK6, CEBPZ, CFL1, CHCHD2, CIB1, CIRBP, CISD1, CKLF, CKS1B, CKS2, CLEC2D, CLIC1, CLNS1A, CLPTM1L, CNDP2, COPA, COPS3, COPS5, COX17, COX4I1, COX5A, COX5B, COX6A1, COX6B1, COX6C, COX7A2, COX7B, COX7C, COX8A, COXFA4, CRIP1, CRLS1, CSE1L, CSNK1G2, CSTB, CTSG, CYB5B, CYBA, CYC1, DAP3, DARS1, DAZAP2, DBI, DBNDD2, DCTPP1, DCUN1D5, DDT, DDX1, DDX21, DDX39A, DDX5, DEK, DHX15, DKC1, DNAJA1, DNAJA3, DNAJC8, DNAJC9, DNMT1, DPYSL2, DRAP1, DSTN, DYNLL1, EBNA1BP2, EDF1, EEF1A1, EEF1B2, EEF1G, EEF2, EIF1, EIF3B, EIF3D, EIF3E, EIF3F, EIF3G, EIF3I, EIF3K, EIF3L, EIF3M, EIF4A1, EIF4A2, EIF4A3, EIF4B, EIF4G2, EIF4H, EIF5A, ELOB, ELOC, EMP3, ENO1, ENY2, EPRS1, ERAP2, ERH, ESD, ETFA, ETS1, EVL, EZR, F2R, FAM120A, FAM177A1, FARSB, FASN, FAU, FBL, FDFT1, FH, FKTN, FTL, GABPB2, GAPDH, GDI2, GGA1, GHITM, GJC1, GLO1, GLRX5, GLUD1, GNAS, GNB1, GOT2, GPX4, GSPT1, GSTO1, GTF3A, GTPBP4, GTSF1, GZMA, H2AZ1, H3-3A, H4C3, HADH, HCFC1, HDAC1, HDDC2, HIGD1A, HINT1, HLA-A, HMGB2, HMGN1, HMGN2, HNRNPA0, HNRNPA2B1, HNRNPAB, HNRNPD, HNRNPH1, HNRNPK, HNRNPL, HNRNPM, HNRNPR, HPRT1, HSP90AA1, HSP90AB1, HSP90B1, HSPA8, HSPA9, HSPD1, HSPE1, HSPH1, IFT38, IL18, ILF2, IMP3, IMP4, IMPDH2, IRAK1, IRX3, ITGB2, ITIH5, ITM2A, JTB, JUND, KANSL3, KCNH6, KHDRBS1, KPNB1, LAGE3, LAIR1, LASP1, LCP1, LDHA, LDHB, LEF1, LILRB3, LSM1, LSM2, LSM3, LSM5, LSM7, LYAR, MACROH2A1, MAD2L2, MANF, MAPRE1, MAT2A, MCM3, MCM6, MCUB, MDH1, MDH2, METAP2, MIF, MRFAP1, MRPL18, MRPL23, MRPL3, MRPL37, MRPL51, MRPS15, MRPS21, MRPS6, MSH3, MSH6, MSN, MTCH1, MTPN, MYB, MYC, MYL12A, MYL6, NACA, NARS1, NCOA4, NDUFA1, NDUFA11, NDUFA12, NDUFA2, NDUFA3, NDUFA8, NDUFAB1, NDUFB10, NDUFB11, NDUFB2, NDUFB3, NDUFB5, NDUFB7, NDUFB8, NDUFS3, NDUFS4, NDUFS5, NDUFS8, NDUFV1, NDUFV2, NEDD8, NFKB1, NKD2, NME1, NME1-NME2, NME4, NOL7, NONO, NOP10, NOP53, NOP56, NOP58, NOTCH1, NPM3, NSA2, NSUN2, NUCB2, NUCKS1, NUCLEOLIN, NUDC, NUP62, OAZ1, OCIAD1, ODC1, ORC6, OSTC, OSTF1, P4HB, PABPC1, PABPC4, PAICS, PARK7, PARP1, PCBP1, PCBP2, PCID2, PCLAF, PCMT1, PDCD7, PDE4C, PDHB, PFDN5, PFN1, PGD, PGK1, PHGDH, PIGY, PNPT1, POLE3, POLE4, POLR2A, POLR2F, POLR2G, POLR2H, POLR2I, POM121C, POMP, POTEF, PPA1, PPIAL4A, PPM1G, PPP1CC, PPP1R14B, PPP2CA, PPT1, PRDX1, PRDX4, PRDX5, PRICKLE4, PRNP, PRPF8, PRR13, PSAT1, PSMA4, PSMA5, PSMA6, PSMB1, PSMB10, PSMB2, PSMB3, PSMB4, PSMB5, PSMB6, PSMB7, PSMC1, PSMC2, PSMC5, PSMD12, PSMD14, PSMD6, PSME1, PSME2, PSMG1, PSMG2, PTBP1, PTGES3, PTMA, PTTG1IP, RAB10, RABEPK, RAC2, RACK1, RAN, RANBP1, RBM22, RBX1, RCC2, RHOA, RNASEH2B, ROCK2, ROMO1, RPA2, RPA3, RPF2, RPL10A, RPL11, RPL12, RPL13A, RPL15, RPL17, RPL18, RPL18A, RPL19, RPL21, RPL23, RPL24, RPL26, RPL27, RPL27A, RPL3, RPL30, RPL31, RPL32, RPL35, RPL35A, RPL36, RPL36AL, RPL37A, RPL38, RPL39, RPL4, RPL41, RPL5, RPL6, RPL7, RPL7A, RPL7L1, RPL8, RPL9, RPLP0, RPLP1, RPLP2, RPN1, RPP40, RPS10, RPS11, RPS12, RPS13, RPS14, RPS15, RPS15A, RPS16, RPS17, RPS18, RPS19, RPS2, RPS20, RPS21, RPS24, RPS25, RPS26, RPS27, RPS27A, RPS28, RPS29, RPS3, RPS3A, RPS4X, RPS5, RPS6, RPS8, RPS9, RPSA, RRM1, RSL24D1, SAE1, SARAF, SCD, SDHB, SEC61A1, SEC61B, SEC61G, SERF2, SET, SF3A3, SF3B4, SF3B5, SF3B6, SH2D1A, SHCBP1, SHMT2, SIVA1, SLC16A12, SLC25A3, SLC25A5, SLC25A51, SLC7A5, SMS, SNRPA1, SNRPB, SNRPB2, SNRPD2, SNRPF, SNRPG, SNX3, SOD1, SPCS1, SRP14, SRP9, SRRM1, SRRM2, SRRT, SRSF1, SRSF2, SRSF4, SRSF6, SRSF9, SS18L2, SSBP1, SSR4, SSU72, STIP1, STOML2, STRAP, SUMO2, SUMO3, SUPT16H, SUZ12, SYNCRIP, TACC1, TARS1, TBCA, TCAF1, TCP1, TECR, TFDP1, TFRC, THOC7, TIMM23, TKT, TMA7, TMBIM6, TMCO1, TMED2, TMED3, TMEM147, TMEM14C, TMEM87A, TMSB10, TMSB4X, TMX2, TNPO2, TOMM20, TOMM22, TOMM40, TOMM5, TOMM6, TOMM7, TOP2A, TPI1, TPT1, TRA2B, TRABD, TRAM1, TRMT112, TRMT5, TSPAN7, TUBA1A, TUBA1B, TUBA1C, TUBB, TUBB4B, TXN, TXNDC17, TYMS, UBA52, UBB, UBC, UBE2M, UQCRFS1, UQCRH, UQCRHL, UQCRQ, VBP1, VDAC1, VDAC3, VIM, WBP2, XBP1, XPNPEP3, XPO1, XRCC6, XTBD1, YARS1, YBX1, YBX3, YWHAB, YWHAH, YWHAQ, YWHAZ, ZMAT3, ZMPSTE24, ZNF22, ZNF430, ZNF486, ZNF674
